Gene lists read by software from the paper's tables and supplementary files (Rummagene). Names were converted to human gene symbols, whatever the organism studied; row order is not kept.

Genes (690): CD36, GLRX, IGFBP2, BBS2, RYBP, NFKBIA, ACSL1, LSM5, NDUFAB1, NCF2, IGF2BP3, LEPROT, LY6G5C, DHFR, NCOA3, MAP3K2, UBE2Q2, RPS6KA1, LRPPRC, TOP1, CDC42BPA, HFE, DYNLRB1, FGR, AKR7A2, MORC1, PAK1, GOLT1B, SERPINB9, FAH, ASRGL1, EAF2, WBP4, CR1L, RPS6KB1, RGS2, RBM3, SERF2, KIF2A, CSF2RA, STARD3NL, PDCD5, CAMTA1, APLF, TBXA2R, UBE2C, PCMTD1, MPV17, PPIL4, CSF3R, NUP88, HNRNPU, SLAIN2, RIMOC1, WASHC4, TIMM8B, EXOSC8, H2BC12, ARL8B, ABCF1, MORF4L1, TBL1XR1, CHMP2A, UTRN, DDX60, RBX1, TOMM22, MGAT4B, SUMO1, TMEM14B, CHCHD2, DERA, USP15, HGS, NAE1, COPS3, SCNM1, ELF1, STMP1, TSHZ2, MCM2, PHGDH, MSRB1, SF1, PUM1, PTMA, STARD7, EIF4G2, IGSF6, CDA, PBXIP1, SORL1, OFD1, SULT1A1, UBXN11, S100A12, RNF115, AUP1, ZBTB35, NBR1, FAM81B, SLC6A6, SERPINA1, STRIP2, C1orf50, BRIX1, G3BP2, BIRC2, NCBP1, PPP6R1, ATAD2, FBXW7, MFSD6, HNRNPLL, ZNF207, SHKBP1, PADI4, EMC2, TMEM45A, HBG2, VCF2, PWP1, EFHC1, CNPY3, RUFY1, BSG, VPS35, TIMM17B, CASC3, ZNG1A, SENP1, NT5DC1, ARCN1, RSF1, STXBP3, FBXW5, NINJ1, SLA, TRAPPC3, TMEM70, SMIM5, DGKG, FECH, POLR2A, IPO7, MS4A1, CCAR1, PSMG2, ENSA, CLIP1, PTPRJ, ZNF385D, C6orf62, UBN1, SREK1IP1, PARK7, ATP5PF, SYK, RIT1, KIN, UBR2, ASXL3, SCAMP2, BLZF1, BPI, S100A11, NSD1, UCP2, ZC3HAV1, SRC, EIF4H, EPRS1, TRAPPC3L, TKT, TSPAN9, GNAS, TESPA1, XRCC5, ANK3, VAPB, CLEC12A, ANKRD17, CMIP, SERINC3, ABCF2, STAU2, SIDT1, MAP4K4, CAB39, NHERF1, KDM3B, AHCTF1, DPF2, SLC25A37, PAFAH1B1, ATP6V1G1, ING5, FURIN, SAMSN1, STYX, SCYL1, RBM22, CANX, MTF2, NCOA7, MTMR12, NMD3, SRA1, NMNAT3, UBE2H, RAB6A, GANC, TRIM40, CCNG1, KPNA1, FANCA, PLAUR, TMEM9B, MED16, DEFA3, PNRC2, TRAPPC1, ATPAF1, RIF1, MCUR1, ARHGAP9, IQGAP2, MED12L, CYBA, DDX5, CCSER2, CDK12, PPDPF, H3-3A, TMX4, AIDA, ADRM1, DDB2, L3MBTL1, TYROBP, KLF6, SPOCD1, SRSF11, EVL, F13A1, VASP, UTP6, OS9, GPBP1, H2BC15, ARHGAP45, BOD1L1, RASGRP2, QPCT, HAGH, TCIRG1, GATA2, SKAP2, BNIP2, SOD2, HSPB1, AK3, ANP32B, SEMA4D, BZW1, ZFAND5, KATNA1, TOR1A, ARHGAP17, MAGT1, USP12, AKIP1, TMEM258, CREBRF, YPEL2, HADH, BMP2K, ST3GAL1, AP1G1, DHX38, FYTTD1, PI4KB, STAM2, TRPM7, PHKB, OR2B6, STRN3, FAM133B, CHD9, MPC1, NCSTN, MVP, LRRK2, GCA, NDUFA6, MFN2, UBAC1, KIF5B, NT5C3A, GZMH, PRDX2, NOMO1, SLMAP, PIP4K2A, TSPO, PDGFA, ARID2, LBR, MAPK6, MPHOSPH9, TAOK1, TUT7, SUCNR1, SENP2, SPHK1, ANKIB1, SLTM, PTPRE, PCID2, SECISBP2, IRF1, CTNNBL1, DNM3, ZNF326, FAU, IL7R, APP, S100A10, DDX27, C9orf78, SQOR, FRMD3, SELL, IBTK, ANO2, RP2, RAC2, ZCCHC10, RHOBTB1, PAF1, MED13, NDUFA10, SON, GBE1, GNLY, CEP63, RPS19BP1, YAF2, NABP1, WIPI2, PLAC8, NUP93, H2BC9, GPCPD1, CTBS, ARHGEF6, HSDL2, AGTRAP, MKNK1, PYGB, GRK4, PLBD1, MTRR, GBP4, VNN1, MNDA, SMARCAD1, CDK17, IL6ST, LMNA, PIP4P2, CASP3, CCDC175, USP4, IDE, UPF2, PDCD6IP, SMARCC1, GRB14, HIF1A, LCOR, SNU13, VMP1, PHACTR2, MAPKAPK2, CEP44, RAC1, PHF11, ZNF280D, TRAM1, YME1L1, STK38, RBMXL1, RBBP6, KRR1, ANXA11, GSTM2, OSTM1, FKBP8, WBP2, TPM2, HSPA8, CAV2, ROCK1, ZNF778, PLEKHO1, SCPEP1, GDAP2, PTBP3, MYO1F, PRDX3, MSN, PSMB2, CIAPIN1, RDX, ACADVL, ELOA, PPP2R5C, ANKRD36C, ITGB2, DHX8, MXD1, PRKG1, KIF3C, SNX6, USP10, NDUFA1, MMRN1, RBM18, TRNT1, FYRD1, COMMD7, JAML, HBS1L, SSBP3, PRKAR2B, ZNF438, MAN2C1, DCLRE1A, GNA13, CYTIP, H2BC5, ALOX5AP, NCF4, S100A8, WDFY1, NRDC, MIER1, FKBP5, FOXN2, FIBP, ETFRF1, POLDIP3, PAN3, UBE2E3, ARFGEF2, RAB5B, UGP2, TBC1D22A, USP9X, NRGN, NCF1, SORD, APAF1, NIBAN1, ERGIC2, ATP9B, LRRC41, ENKUR, NFAT5, CGGBP1, SMIM30, KIAA1586, MED13L, CA1, SLC3A2, LCP1, ARFRP1, LCORL, LST1, FAM177A1, ING4, PIK3R1, TRIP10, ARID3B, MTDH, CMTM2, BRWD1, EIF5, NDUFB6, VNN2, CSDE1, PIK3CD, YIPF6, HBQ1, SMAP2, APLP2, CHP1, TRIP11, ATP5MJ, STIM2, ATP1A1, PTMS, ATP5MK, CYBB, SART3, H4C8, DYNLL1, FOCAD, S100A9, CDKN1A, NUDT4, AMT, ELOVL5, HDIP1, PRKAG1, PHC3, CD109, FER, TXNL1, HAUS6, ABCC3, PPP6R3, ATAD2B, TFPI, EMC3, GPATCH2L, CST3, TRAPPC8, CLPTM1L, MCTP2, FLACC1, ARMCX6, DEDD, ACSM3, XPO6, BTN3A1, SCCPDH, PLOD1, TPR, NAMPT, OAZ2, TXNIP, YY1AP1, UBL5, AMPD2, NFATC1, ISG20, TNFSF13B, DDA1, WHR1, IREB2, GHITM, SCFD1, ALAS2, CHLSN, TDP2, SLC25A5, TMEM140, G2E3, RHOBTB3, HBD, VPS8, ANXA3, H2AC6, GLUL, INF2, ANKRD44, EMP3, C1D, FGFR1OP2, RIPOR2, SGTA, VTI1B, HBB, LIN54, SLC11A1, YBX3, PICALM, R3HDM4, RNF8, SNAP29, STAG1, CTR9, ZCCHC2, PILRA, LCN2, CAPZA1, RAB21, KIAA0513, HLA-F, SDC4, MYCBP2, MSRB3, PPP1CB, CDC42BPB, SELP, RPA1, CCND3, MAPRE1, PTPN4, STMN1, ROCK2, WASF3, UBE2K, SETD9, SNW1, NUP50, GSTK1, NDUFA3, OST4, PPCS, ZMYM2, FAM3A, OSTF1, SPAG7, GLIPR2, EIF2AK2, ADAM9, FTH1, NEDD1, IL16, LDHB, CNBP, UBAP1, ACTN4, DHCR7, MFAP3L, UBE4B, UBP1, PLXDC2, AGO2, PPIF, CLHC1, ASPH, SRSF6, DPP8, S100A6, EIF2B2, GPX3, PARP4, ACTR10, TTC17, ADCY3, ABHD2, PROS1, TUBA1A, UBAP2, PLPP5, TASOR2, TLK1, GINM1, HK1, MAP4K2, MYL12B, DAPP1, CMC1, PLAAT1, HACL1, METAP2, PIN4, LAT2, BDP1, ZNF664, TSC22D1, DCAF12, VPS39, ATP5MF, MAN1A2, BROX, SMARCE1, ATP11B, GLA, SLC35E1, MAT2B, NIPAL3, USP22, LAMP2, RILP, TRMT1, VAV3, CARS1, NTAN1, MAP3K7CL, ATP2C1, YWHAB, MSANTD3, CRBN, GNG11, CEP128
Column: mmc5.xlsx-Table_S4-Unnamed_14
Caption: ANOVA testing for differences (as implemented in the R-package edgeR), yielding classifier-specific gene lists (**Table S4**)  Table S4. SVM Classifier-Specific Gene Lists, Related to Figure 1

Genes (184): RPS11, RPL31, DDB2, TADA3, PSMB9, PPP1R18, TPM1, SRSF2, MBNL3, HVCN1, UBE2J1, FYTTD1, IL7R, ST3GAL3, MRPL20, ADAM9, HLA-DRB1, TNPO3, WFDC1, VCP, UBE2D2, OSBP2, ENO1, EIF4B, ANXA3, CCDC88A, CHFR, EIF5B, CD74, UBXN4, ADISSP, RPS27, ENKUR, ZNF655, SGTA, HELZ, AQR, MS4A1, ABTB3, P4HB, ODF2L, KIN, TOP2B, CCDC47, TPM2, FBXW5, FGD3, NDUFA1, RPL27, H3-3B, WWC3, WSB2, COPS3, UBE2H, SAV1, BIRC2, THAP12, EEF1B2, ZZEF1, SPDYC, MAPRE1, HLA-DRA, CDC40, YAF2, SLC25A36, CCDC175, YIF1B, ZNF438, ACOT7, NRDC, ZNF385D, HIPK3, SREK1IP1, ERCC6L2, RHAG, BNIP2, RFC1, SMCHD1, UHRF2, GTF2A2, BBLN, PFDN5, GNPTAB, UTRN, RPL38, VBP1, PADI4, SRSF11, TUBA1B, ALDOA, SELENOK, MITD1, NOP56, GPI, SNRPB2, CSDE1, IQGAP1, GZMB, MED12L, ZC3H13, DHCR7, ANKRD13A, SMARCC1, PTPN4, TXK, COX6C, ALDH9A1, FUNDC2, ATOX1, SCN1B, STK17A, CYTH1, UBXN11, NAPA, BAZ2B, ACCS, PRMT3, RBBP8, TMEM45A, GPR137, KRR1, RPS27A, PDHA1, UBE2C, ANKRD36C, PRSS27, GLOD5, HGS, CFL1, PPP6R3, YBX3, ROCK1, HSP90B1, FKBP5, HABP4, RPL9, MARCHF6, KMT2E, GNL3, MYCBP2, DNTTIP2, PSMG2, CUX1, PHIP, KIAA0513, DBN1, RPS19, RAB1B, EAF2, SHC1, SDE2, ARHGAP4, CD96, ZWILCH, HBS1L, SRP72, TANGO2, SAMD14, KIAA1191, UBXN2A, SEPTIN9, IL32, ADIPOR2, SF3B3, CCDC91, PTEN, CAP1, GCNA, ABCF1, RPS20, SF3A3, RPAP3, AGL, RPL23A, PARVB, UCP2, HNRNPAB, FAH, SP100, CST7, SEPTIN6, EFHC1, PSMA7, STXBP3
Column: mmc5.xlsx-Table_S4-Unnamed_15
Caption: ANOVA testing for differences (as implemented in the R-package edgeR), yielding classifier-specific gene lists (**Table S4**)  Table S4. SVM Classifier-Specific Gene Lists, Related to Figure 1

Genes (183): KMT2E, CYTH1, ARHGAP4, TNPO3, SAMD14, GNPTAB, HNRNPAB, GNL3, RPL27, CD96, TMEM45A, ANKRD13A, RBBP8, ANKRD36C, UBE2J1, ZNF655, GPI, PSMA7, FKBP5, SPDYC, UHRF2, PRMT3, MRPL20, RPS27, SGTA, IL7R, TPM1, ENO1, SRP72, RPS27A, RPL23A, ADISSP, NOP56, DDB2, RPAP3, ADAM9, YIF1B, CFL1, PTEN, CCDC47, RPS20, TXNIP, RFC1, AQR, MBNL3, RPL31, MARCHF6, ODF2L, NDUFA1, KIN, NRDC, FYTTD1, PARVB, UBE2H, UBE2D2, YBX3, SHC1, CSDE1, CST7, UBXN4, RPL9, EIF4B, COX6C, GCNA, STXBP3, ZNF438, RHAG, SF3A3, SMARCC1, GLOD5, IQGAP1, CCDC91, SCN1B, EEF1B2, FAH, SRSF11, ZZEF1, SDE2, HSP90B1, BAZ2B, ANXA3, PHIP, DBN1, COPS3, SRSF2, FUNDC2, PRSS27, WWC3, BBLN, SP100, RPS11, H3-3B, EAF2, UBXN2A, WFDC1, ADIPOR2, PTPN4, ERCC6L2, BIRC2, STK17A, KRR1, HGS, HVCN1, CDC40, MITD1, AGL, SCNM1, TANGO2, CHFR, ENKUR, VCP, CAP1, CCDC88A, VBP1, ZC3H13, PSMG2, SREK1IP1, HELZ, ALDOA, HLA-DRA, ACCS, ATOX1, SAV1, ROCK1, CD74, ABCF1, MYCBP2, ZWILCH, MS4A1, PPP1R18, P4HB, SNRPB2, KIAA1191, ST3GAL3, BNIP2, WSB2, EFHC1, ALDH9A1, ABTB3, IL32, GTF2A2, UBXN11, PDHA1, SMCHD1, YAF2, TXK, MAPRE1, PADI4, SF3B3, SLC25A36, THAP12, EIF5B, OSBP2, PFDN5, UCP2, MED12L, UTRN, DNTTIP2, HLA-DRB1, PSMB9, KIAA0513, RAB1B, HBS1L, TADA3, CCDC175, FGD3, DHCR7, UBE2C, TPM2, HABP4, HIPK3, TUBA1B, FBXW5, GZMB, RPS19, NAPA, PPP6R3, ZNF385D, RPL38, ACOT7, GPR137, CUX1, TOP2B
Column: mmc5.xlsx-Table_S4-Unnamed_16
Caption: ANOVA testing for differences (as implemented in the R-package edgeR), yielding classifier-specific gene lists (**Table S4**)  Table S4. SVM Classifier-Specific Gene Lists, Related to Figure 1

Genes (23): FCGR2A, EMC2, CCNG1, EHBP1, ZC3H6, ATM, PPP2R2D, MYO9B, SIPA1, MYL4, SLA2, NEK1, GALNT1, APLF, MYO1F, VIL1, PTMA, RARS1, BARD1, TTC3, BRAP, TBPL1, SUPT5H
Column: mmc5.xlsx-Table_S4-Unnamed_17; mmc5.xlsx-Table_S4-Unnamed_18
Caption: ANOVA testing for differences (as implemented in the R-package edgeR), yielding classifier-specific gene lists (**Table S4**)  Table S4. SVM Classifier-Specific Gene Lists, Related to Figure 1

Genes (24): CWC27, GUCY1A1, HDAC9, SLC9D1, ATXN2L, HABP4, MTREX, HBD, FCER1G, EIF2D, CARMIL1, SOS1, SAMD14, ARHGAP32, ZDHHC3, ABHD3, ARPC1B, ALK, FRMD8, GSR, CPQ, G2E3, GLYATL2, HELZ
Column: mmc5.xlsx-Table_S4-Unnamed_19; mmc5.xlsx-Table_S4-Unnamed_20
Caption: ANOVA testing for differences (as implemented in the R-package edgeR), yielding classifier-specific gene lists (**Table S4**)  Table S4. SVM Classifier-Specific Gene Lists, Related to Figure 1

Genes (116): MYO1F, CCDC28A, SF3B2, PTCRA, DGKA, ELP2, SLAIN2, ANXA5, DYNLT3, SLC25A6, GLYATL2, LTF, NINJ1, GRK2, RSRC1, GLRX, MLX, ARHGAP10, H4C8, NAMPT, ELF1, NPLOC4, GTF2B, EMCN, CLEC2B, PSMD6, UBE2C, MYL4, RASGRF2, IRAK2, RMC1, SWT1, SPAST, DEK, RASA1, DDX50, ARL13B, AOAH, NMRK1, UBAP2, MAN1A2, ALK, CLEC12A, LITAF, MCUB, RAB21, PPP3CC, RAD50, AMFR, CSF3R, OAT, S100A11, VCAN, GTPBP1, EVI5, HYCC1, ATF7IP, AKAP9, MCEMP1, ARHGAP25, NSMAF, CKAP2, KIF5B, SFXN3, UGGT2, SLC38A2, CHD9, CEP57L1, GALNT2, RC3H1, RUVBL2, GNG8, HOOK3, PRPF8, PAK1, DNAH14, CTSB, RASSF2, PITPNC1, PTCD3, IFI27L1, NFATC2IP, NAGA, PDE2A, DDX46, YWHAH, ZBTB16, INF2, UBN1, FLOT2, ITPR2, SGSM3, SMARCD2, UPF2, HCLS1, SREBF2, NME7, GTF2A2, CXCL8, C20orf96, SCP2, DNAJC13, NAGK, ATOSB, CEP44, PLAUR, PTPN6, LCP1, PGAP6, TSPAN5, TCF4, CLPTM1L, TARS1, CHRNA2, MACF1, PATL2
Column: mmc5.xlsx-Table_S4-Unnamed_21
Caption: ANOVA testing for differences (as implemented in the R-package edgeR), yielding classifier-specific gene lists (**Table S4**)  Table S4. SVM Classifier-Specific Gene Lists, Related to Figure 1

Genes (117): NAGA, PPP3CC, CHRNA2, CLEC2B, RASSF2, OAT, PATL2, MYL4, SLC38A2, PDE2A, RSRC1, HOOK3, GNG8, VCAN, DGKA, FLOT2, CCDC28A, CTSB, TCF4, RAD50, MCEMP1, NPLOC4, EMCN, ELP2, CLEC12A, IRAK2, PTCD3, DDX50, ITPR2, UBAP2, GRK2, CSF3R, GLRX, PLAUR, AKAP9, PAK1, ARHGAP10, DEK, AMFR, NME7, HYCC1, AOAH, PTPN6, S100A11, RASGRF2, MYO1F, TARS1, RMC1, CEP44, SREBF2, UBE2C, LCP1, UGGT2, H4C8, SF3B2, UPF2, NFATC2IP, PTCRA, PKD1L3, GTPBP1, YWHAH, UBN1, SLAIN2, SMARCD2, IFI27L1, GALNT2, ARL13B, ELF1, PITPNC1, RASA1, DDX46, NINJ1, CKAP2, LITAF, ZBTB16, C20orf96, SCP2, SFXN3, NAGK, ATOSB, MLX, SWT1, DNAH14, HCLS1, MACF1, RUVBL2, PGAP6, RC3H1, CEP57L1, ANXA5, LTF, SLC25A6, ARHGAP25, GLYATL2, PRPF8, CLPTM1L, GTF2A2, RAB21, GTF2B, KIF5B, CXCL8, NMRK1, MCUB, PSMD6, NSMAF, INF2, NAMPT, MAN1A2, TSPAN5, ATF7IP, EVI5, DNAJC13, ALK, SPAST, SGSM3, DYNLT3, CHD9
Column: mmc5.xlsx-Table_S4-Unnamed_22
Caption: ANOVA testing for differences (as implemented in the R-package edgeR), yielding classifier-specific gene lists (**Table S4**)  Table S4. SVM Classifier-Specific Gene Lists, Related to Figure 1

Genes (706): RPA2, MAPK6, ANKRD36, LYZ, SAMM50, GNB1, PYGB, RACK1, SPINT2, ISG20, PLP2, VNN1, AKIRIN2, RPL7, EIF3I, DOCK8, DDX49, PSMB6, ICAM3, ALAS1, HCST, DDX18, ZCRB1, RPL32, ZDHHC3, RPS3A, CETP, SNX10, RNPC3, XPNPEP1, HMGN2, TMSB10, MMRN1, SELENOK, IK, ASAP1, LGMN, MED15, MAP1A, RPL9, PSMD8, SH2D3C, ITGB2, ACAA2, VAMP7, TUBB2A, MICU1, RPS15A, RBMX, RAN, RPL37A, COX7A2, RPS3, EIF3F, TARS1, ALDOA, QKI, NUB1, HNRNPDL, CSF3R, PSMD14, ATIC, STXBP3, PIP4K2A, DDX27, RPLP0, PARP1, TUBG1, RPL5, NBAS, SMCHD1, PUF60, WDR1, PANX1, AGL, BRD7, CACUL1, SRRT, CYBB, TMSB4X, AIP, LGALS1, CAPZB, LGALS2, RPS11, BSDC1, NDUFB2, BTF3, ADAM10, GALNT10, VPS41, RAB22A, RPS27A, PRPF40A, UQCRC1, IRF1, SNRPB2, BZW2, APOBEC3G, RPL24, TUBA1B, ARFRP1, SMARCA4, ITGB1, SASH3, PARVB, RPF1, PACSIN2, RTCB, CCS, TRIM22, RPL35, CEP44, TRIM24, OARD1, NCF1, FAH, SERPING1, NDUFS2, PHB1, EIF2S1, RPL23A, NACA, RPS7, RIPOR3, PTPRC, RPL34, PDLIM1, POLR2J, EAF2, HYCC1, ZNHIT1, GALNT2, SEC13, BABAM2, NDUFAF3, CXCL8, BLOC1S6, PSMB1, CTTN, RPL13A, IDH3B, BUD23, PYGL, C1GALT1, TGFBR2, IMPDH1, SRGN, ST3GAL3, OAT, AIMP1, RHOA, HACD4, IRAK2, FABP4, RPS19, AP2S1, FHL1, ARPC1B, EEF1B2, AOAH, ENO2, RPS8, SMAP1, RPL31, RPS27, FRG1, CTR9, TMEM64, PRPF8, MTR, FCER1G, PDIA3, EIF3E, RPS20, MMS19, FBXO7, M6PR, CS, PHTF2, USP16, ACOT7, IFI35, SPX, PLAUR, PRDX1, NUP188, CLEC7A, NDUFA12, PAPSS1, TMBIM1, SNCA, YWHAZ, RPL29, NCAPG2, KIAA2013, GSN, LIMD2, TKT, MYO3B, CFL1, CAPN1, FLOT2, HOMER2, CD151, LITAF, DBI, YWHAQ, ACTB, PSMF1, STX8, RPS4X, SLC25A11, SF3B2, RASGRP2, MRPS15, FCGR2A, JAML, TTC33, SUCO, ASAH1, ITGA6, VCL, MPP1, SNX3, FNBP1L, ENO1, CEP63, MYO1F, NIPSNAP2, DHX9, HMOX2, GTPBP4, PSMC2, MTHFD1, CASP1, NT5C3A, G3BP1, ABAT, SNX9, GOLGB1, NAT10, UGP2, SUMO1, SEPTIN6, EGLN3, VIM, WDSUB1, FUNDC2, CTSC, ARL15, PIGK, GSTM4, SQOR, C2CD5, MSANTD3, ANAPC4, TPM1, EEF1D, BLTP1, NCKIPSD, MPIG6B, SSB, ZC3H13, JAM3, NAP1L1, RPS2, CD47, CALU, RPS5, HLA-A, PHB2, BCCIP, RSL1D1, TEX10, NFU1, RBM22, RIOK3, STOM, RPL10A, TIMM17A, RPL12, PSAP, DBNL, METTL22, NUCLEOLIN, PARL, RPL38, ANXA7, MORF4L1, TSPAN2, LPXN, SMC5, RSL24D1, PHF20L1, SDHB, CCT7, PLOD2, KMT2C, CDK5RAP3, RPL13, TSPO, RPS14, DAP3, SMIM14, CORO1A, S100A6, RPIA, HLA-C, GLO1, EIF3M, ITPR2, ABHD4, ATP6AP2, DDX24, ZC3H14, SUCLG1, TANK, PPP2R1B, ATP5MC3, DENND4A, UGGT1, PCNT, RBM38, ADRM1, UBXN1, PI4KA, GLYATL2, RPS9, GYG1, AKR1A1, TBPL1, FNBP1, SMARCE1, C1orf87, ZCCHC17, POLR2E, PFKP, MLX, MTCH1, BAG1, ZYX, LAMP1, RAP1B, TPCN1, TUT7, LAMP2, GPD2, HSPD1, HNRNPM, FMO5, ITGAE, RPS18, SMC6, GCA, ITGA2B, PSMB7, SNRPF, RPS15, ETV6, RAB11A, EIF3G, DDX39A, C1orf21, SSBP1, ATP6V1H, COMMD9, SNAP23, VAMP4, MAP3K5, CCT3, PFDN5, RPS29, NAPA, NUDT21, PLEKHB2, PIH1D1, BRWD3, SLC4A1AP, RPL27, BMP2K, HSD17B10, MTHFD2L, UBL7, DNAJC13, DPF2, PRPF3, PRUNE1, ATP5F1A, TRAPPC10, PRDX6, NDUFAB1, FCHO2, TMEM123, TESPA1, CCND3, ABLIM3, SRSF11, HNRNPA1, LRCH4, BUB3, RPSA, CAPG, REST, SLIRP, SAP30BP, GDE1, TACC1, PHF3, LGALS3, MCM5, EIF4E2, IMMT, LTA4H, USP34, CCDC12, NSL1, MSRB1, ALOX5AP, FAU, TAGLN2, PTPN22, MFF, PLAC8, HPSE, ELOVL1, AQP10, PSMB10, LMLN, CMPK1, EEF2, VPS8, MS4A6A, GPX4, ITFG1, TIMP1, RPL8, H4C8, TALDO1, AGPAT1, HCLS1, GTF2A1, NCAPD2, ATG7, GSR, EIF3L, COG2, RPS16, QRSL1, WASHC4, INPP5D, TPM4, SPDL1, ELP2, XRCC1, SLC25A6, PCMT1, TSPAN13, SLC30A5, MEF2D, UXS1, CLCN4, SORT1, CD2BP2, CIAO2A, LSP1, TBC1D13, PHKB, BKGD, FAXDC2, IL32, REXO2, ARF1, LCK, PLA2G12A, LCP1, RPLP2, MRPL3, ARFGEF1, HMG20B, THOC2, HNRNPA2B1, CLPTM1L, FARS2, RPL27A, VDAC1, HINT1, TMOD3, PIK3CG, TTC39B, VGLL4, SRRM1, MAN2B1, DAAM1, GSTM1, RPL36, EEF1A1, RPL11, PA2G4, PSMA7, CAPZA2, STAT4, RPL22, NDUFB11, SIDT1, FOXN3, SF3B3, MAX, LMNA, MYBL2, NSA2, RPL19, CDC123, CWC15, NFATC2IP, HCK, DPP8, CACYBP, RAD23A, MS4A1, RPL18A, TAOK3, DENND4C, KCTD20, XPOT, GRAP2, RUVBL1, IAH1, FES, TFRC, ABCB7, DCTN2, RPS12, IGFBP2, PROS1, SLC9D1, GLIPR2, TNPO1, AKIRIN1, MCUB, HSPA4, RPL37, S100A4, IFRD1, CRELD1, SP110, RMDN1, ATP11A, ARHGAP15, SMARCD2, GK, PITPNA, PGD, GP6, RPL10, TBCB, BTK, ARMC8, AAAS, GLRX, EGF, SNRPB, RPL7A, ZER1, SACM1L, UBE2I, CORO1C, STMN1, G3BP2, RPL18, BNIP3, SLC25A5, RPL3, NIPSNAP3A, DDX46, SPPL3, EIF3H, ACTG1, EIF3D, XRCC6, TUFM, RPL21, ACAP1, PPDPF, SNRPD2, CCNG1, MAF1, HK1, LARP7, MYL6, AIG1, ANXA1, PSME2, CTNNB1, RPL6, MYO1G, CPNE3, UBE2D2, ATOX1, CD226, HSP90AB1, MOB1B, PPP2R5C, IFT122, RPL28, HSPA8, RPL23, HOOK3, POLR2C, ELP3, OGT, TMEM39B, C1orf162, EIF1B, RPS26, RPS25, PSME1, NDUFB10, RUVBL2, GAPDH, SNRNP200, ABCE1, SNX1, CTSA, GTF2A2, PNKD, TBC1D5, TRIP12, CDC37, GGTA1, DNM1, NOP56, MINDY2, PPP4R3A, STAT1, GLA, SPTSSA, ELAPOR2, DUT, MTMR12, LGALS9, INTS11, NIT2, COMMD6, CALD1, S100A11, ZC3H11A, PARP9, MRPL39, CYC1, RPS6, MNDA, AIF1, VPS35, NKG7, AK2, NCF4, DENND1C, ATP2C1, RPL30, RPS24, MAP3K7, ARHGDIA, SSBP3, RPS28, RPS13, RNF24, RSRC2, ATP6V0E1, TUBA1C, CLCN3, CSDE1, MYO1C, GSTP1, EIF2S3, ARHGAP9, PPP1R7, TMX1, LYPLA2, FCGRT, UBE2C, UBASH3B, COMMD10, BEX3, SEC11A, CD36, CUX1, TYROBP, RPL14, TXNL1, LAMP5, CCT4, GPX1, SMC2, ATP5MC2, NGDN, MITF, RPS21, SAMD3, PCSK6, UBAC2, AP3S1, CNBP, CD3D, PTGIR, ING3
Column: mmc5.xlsx-Table_S4-Unnamed_23
Caption: ANOVA testing for differences (as implemented in the R-package edgeR), yielding classifier-specific gene lists (**Table S4**)  Table S4. SVM Classifier-Specific Gene Lists, Related to Figure 1

Genes (708): TBC1D5, HPSE, EGLN3, MTCH1, VNN1, MORF4L1, STX8, ELAPOR2, PANX1, RPL12, LGALS3, HNRNPA1, PLAC8, AQP10, TBC1D13, RPL8, NACA, PARVB, RAP1B, GALNT10, RPL18A, LITAF, MMRN1, BRD7, RPL31, SLC9D1, ARFGEF1, BCCIP, EIF3E, PA2G4, ASAP1, UBL7, HCLS1, RPS2, MRPL39, PSME2, PRPF3, IL32, PFDN5, TUFM, MOB1B, ARL15, CLPTM1L, DDX24, ARHGDIA, IDH3B, FNBP1L, IRF1, BLTP1, ABCE1, ATP5F1A, REXO2, BUB3, RPS20, PYGB, RPL27A, PSMD8, RPF1, LMNA, MNDA, HYCC1, GTF2A1, ACAP1, PSMB6, RPL10, CACYBP, CEP63, GGTA1, ZER1, OARD1, MS4A1, SMIM14, TMBIM1, RASGRP2, RPL37, CAPN1, UBAC2, FLOT2, RACK1, NIPSNAP2, NT5C3A, SNX3, GPX1, TUBA1B, RPL9, EEF2, FMO5, PAPSS1, SF3B2, SDHB, ACAA2, NBAS, FABP4, BAG1, ITGA2B, HSD17B10, BRWD3, SLC25A5, FAU, GRAP2, PSAP, GSTM4, ABLIM3, NOP56, CNBP, MAP3K7, TUBG1, PI4KA, GDE1, TESPA1, DBNL, LCK, RPL29, FCER1G, ANXA1, ZCCHC17, S100A11, HMG20B, BNIP3, PPDPF, NCKIPSD, HSPA4, RPS11, AAAS, USP34, CCT4, PFKP, FES, FAXDC2, CYBB, RPL34, NDUFB2, NSL1, ITGB2, AKR1A1, GLIPR2, GLA, LAMP1, SPPL3, CS, CAPG, FCGR2A, CDC37, TUT7, FARS2, HNRNPA2B1, NDUFB11, PROS1, PRUNE1, USP16, NAP1L1, HACD4, OGT, RPS27A, SUCLG1, RNF24, RPLP2, IFT122, RPS25, TBCB, ADRM1, TMEM39B, ATP6V0E1, ABHD4, LTA4H, APOBEC3G, SNRPF, KMT2C, UBE2I, LSP1, AIMP1, CD226, CCNG1, PCNT, CEP44, PPP4R3A, TAOK3, HCST, PDIA3, NUP188, MCUB, ABCB7, SF3B3, G3BP2, PHB2, PLP2, PGD, BUD23, UBE2C, DAP3, RBMX, RMDN1, TACC1, H4C8, SSBP1, BKGD, RPL14, SMC2, EIF3D, AK2, HSPD1, RPS13, TSPAN2, UBASH3B, CXCL8, MICU1, MFF, SLC25A6, LYPLA2, PDLIM1, NCAPG2, ABAT, LMLN, FAH, ATP5MC2, EAF2, TTC33, RPS12, PLA2G12A, MTHFD1, COMMD9, SEC13, S100A4, RPL13, RPS9, RPL3, MITF, RAD23A, TMOD3, FHL1, RPIA, ATP11A, TADA2A, LGALS9, XRCC6, SNRNP200, SUCO, PPP2R1B, MYO3B, MPIG6B, MINDY2, BSDC1, RPL11, NDUFA12, RPS6, DOCK8, IMPDH1, YWHAQ, NDUFB10, AGPAT1, XPOT, SAMD3, PHF3, ANAPC4, ITPR2, PSMB1, PTPN22, XPNPEP1, PCSK6, ING3, M6PR, HMOX2, IMMT, PHB1, SSB, PRPF40A, IFRD1, ELP2, EIF3I, HOMER2, SEC11A, VAMP7, WDR1, NCF1, ITGA6, ZC3H14, CETP, DNM1, GCA, CD2BP2, CRELD1, OAT, COG2, RBM22, TPM4, TPCN1, DAAM1, TRIP12, DDX27, PYGL, ELP3, ARMC8, EIF3H, MAX, MLX, YWHAZ, AIF1, QKI, GTPBP4, TANK, RSL1D1, TIMM17A, ARHGAP9, GPD2, EGF, CASP1, S100A6, CTR9, ARF1, GSTM1, CTSA, CORO1C, RAN, TMX1, RHOA, DDX39A, RPLP0, ALAS1, MED15, ATIC, GNB1, ZDHHC3, MYO1F, PIGK, CSF3R, RPL18, PACSIN2, SQOR, ATP2C1, RPL36, SNX1, MS4A6A, C1GALT1, MMS19, PHTF2, FRG1, SLC4A1AP, MPP1, C2CD5, RPS26, RPS4X, EEF1B2, MAF1, RPS24, SIDT1, CTSC, TNPO1, LIMD2, EIF3L, RPL6, CCDC12, GK, RPL32, PSMA7, ASAH1, UXS1, POLR2C, ADAM10, FNBP1, NSA2, SAMM50, STAT4, EIF2S1, PLOD2, RPL19, RAB11A, CCT3, RPL22, CACUL1, TIMP1, QRSL1, HMGN2, LRCH4, MYBL2, RSRC2, HFE, JAML, ZCRB1, PIK3CG, ATOX1, HOOK3, VPS8, TPM1, RPL27, UBE2D2, FCGRT, VDAC1, CSDE1, MTR, DENND1C, CALU, NFU1, AP3S1, TMSB10, ALDOA, ARPC1B, LGMN, MEF2D, INTS11, DPP8, MYO1C, PHKB, ATP6V1H, TFRC, GAPDH, SRRT, CD47, REST, VAMP4, VGLL4, KCTD20, TKT, RPA2, EEF1D, VPS35, HNRNPM, RPS21, ARFRP1, TALDO1, PSME1, RPS28, STXBP3, RPS29, PSMB3, WDSUB1, COMMD6, AOAH, GTF2A2, LCP1, PRPF8, AKIRIN2, LGALS2, MAP1A, PARP1, STMN1, PSMB7, CCS, RAB22A, DDX49, GLRX, FUNDC2, VPS41, EIF3G, PTGIR, LYZ, RPL38, EEF1A1, DHX9, CWC15, PNKD, UQCRC1, SMARCE1, SASH3, CTNNB1, LAMP5, FBXO7, ATG7, GP6, FOXN3, HSPA8, INPP5D, ITFG1, RIOK3, PSMC2, RPS3A, NDUFAF3, HCK, ITGB1, TYROBP, RPS18, AIG1, SNRPB, MSRB1, SNAP23, NIPSNAP3A, RPL5, UGP2, SNRPB2, RPS14, MCM5, RTCB, GOLGB1, SNCA, ANKRD36, DCP1A, SAP30BP, SRRM1, CYC1, BZW2, DDX46, SERPING1, RPL23, MAN2B1, RPS3, CD3D, RNPC3, CD151, ETV6, TAGLN2, DNAJC13, ACTB, GLYATL2, VCL, ATP5MC3, CAPZB, PARL, PARP9, CLEC7A, ANXA7, SRSF11, UBXN1, ISG20, DENND4C, CLCN3, RPS19, MYO1G, PRDX1, LARP7, ACOT7, DBI, CMPK1, AP2S1, C1orf87, CORO1A, RPL23A, ENO1, STOM, GSN, MRPL3, EIF3F, PHF20L1, TMSB4X, SMCHD1, FCHO2, COMMD10, MAPK6, SACM1L, RPL37A, PLEKHB2, SPINT2, RPS7, PRDX6, LAMP2, CIAO2A, RPL30, MRPS15, GSTP1, ZYX, MTMR12, SLC25A11, C1orf21, PTPRC, RUVBL1, TXNL1, NKG7, G3BP1, POLR2J, SLC30A5, PIH1D1, PCMT1, HINT1, ZC3H11A, NUCLEOLIN, CLCN4, DCTN2, ACTG1, CALD1, PITPNA, CUX1, EIF1B, EIF3M, GALNT2, RPS15A, HNRNPDL, RPL28, NAT10, SPDL1, RPS15, SSBP3, HK1, SUMO1, SORT1, RUVBL2, RPS27, AIP, SLIRP, LPXN, METTL22, BLOC1S6, TGFBR2, PSMF1, IGFBP2, TRAPPC10, PPP2R5C, TMEM64, ENO2, NGDN, PIP4K2A, GYG1, ATP6AP2, SMARCA4, MTHFD2L, RPL24, ARHGAP15, RPS8, IFI35, SNRPD2, VIM, CPNE3, EIF4E2, HLA-A, STAT1, LGALS1, ITGAE, GLO1, CCT7, SPX, TRIM24, RPSA, WASHC4, PSMB10, SNX10, NCF4, MYL6, DDX18, SMARCD2, TSPO, RPL7, RBM38, BABAM2, CTTN, JAM3, NDUFAB1, EIF2S3, SMAP1, CD36, POLR2E, CDC123, ELOVL1, THOC2, TMEM123, ZC3H13, TARS1, GPX4, GSR, RPL21, IRAK2, COX7A2, PLAUR, DENND4A, NUDT21, RPL7A, MSANTD3, CCND3, ST3GAL3, PUF60, ZNHIT1, NUB1, CFL1, RPL35, CAPZA2, C1orf162, RIPOR3, NCAPD2, SH2D3C, RPL13A, BEX3, AKIRIN1, NFATC2IP, HLA-C, BMP2K, PSMD14, IK, KIAA2013, TUBA1C, MAP3K5, SMC5, NAPA, RSL24D1, SRGN, SPTSSA, TTC39B, RPS5, PPP1R7, IAH1, CDK5RAP3, TRIM22, BTK, ALOX5AP, NIT2, TSPAN13, ICAM3, RPL10A, SMC6, DUT, TUBB2A, SNX9, AGL, UGGT1, TEX10, DPF2, SP110, HSP90AB1, NDUFS2, TBPL1, BTF3, RPS16, XRCC1
Column: mmc5.xlsx-Table_S4-Unnamed_24
Caption: ANOVA testing for differences (as implemented in the R-package edgeR), yielding classifier-specific gene lists (**Table S4**)  Table S4. SVM Classifier-Specific Gene Lists, Related to Figure 1

Genes (181): EGF, RBM10, CLU, WBP2, IFI27, PCNP, F13A1, TRAT1, JMJD1C, SYNE1, RPS16, NKG7, LTB, RPL11, CTSA, SOAT1, RPL28, BIRC6, TBC1D10C, PCF11, PNISR, PPP4R3A, ELANE, CORO1A, RAB5B, SLA2, BCAP31, ANKRD17, NELL2, RPLP2, CD3G, SORL1, FCGR2A, CD3E, CAMK4, CTBP1, PTPRC, SYNE2, SHPRH, AP3D1, MDM4, PSAP, RPL13A, IL2RG, VPS13C, ATM, KCTD20, PHKB, CD2, TFPI, SEC14L1, KMT2A, NOP53, CDC42SE2, SLC44A2, ZNF185, ANKRD36, TCF7, CD27, ACAP1, PKM, CSNK1G2, RPS21, UBE2L3, ITSN2, NRDC, CGRRF1, EIF4G2, SCP2, LUC7L3, AP2M1, GAK, RPSA, RNPC3, LUC7L, RBM25, SON, VPS8, RPL23, TTC14, MPHOSPH8, RPL37A, CDK5RAP3, CYB5R1, TMEM140, ARF4, TPP1, SH3BGRL3, TTN, ANKRD36C, RPL9, TPI1, RBM6, SVIP, ABCC3, RSRP1, TMBIM6, YIF1B, BNIP3L, FBL, VPS39, NUTF2, PHF3, ARHGDIB, RPL37, GPI, GOLGA4, RPL36, NLRP1, RPL38, BAZ2A, LEF1, FNBP4, DDX17, GIMAP7, PAIP2, CRBN, MTFR1L, TRAF3IP3, EIF3F, ANKRD36B, ISCU, PFKM, SFPQ, TTC3, PGGHG, ATG16L2, TIMP1, SRSF11, RPS27A, RPL7A, BOD1L1, RPS28, TPR, RPL13, HNRNPA3, TMC6, ACIN1, RPL18, ITGB7, DERA, PYGB, VCL, CTNNA1, ATP2B1, BDP1, STX4, FCMR, EIF1, RPS3A, RBL2, PNN, IFITM3, APBB1IP, PRKD2, RHOH, NOSIP, CCR7, ABCA7, KIFAP3, IL7R, SLC50A1, TCIRG1, TEX9, RNF213, NOL8, RPL6, CENPC, UBB, RPS24, BRD4, H2BC4, ARHGAP4, SIPA1, SELP, UQCRH, PDCD11, DEFA3, CD3D, FTL, FUS
Column: mmc5.xlsx-Table_S4-Unnamed_25
Caption: ANOVA testing for differences (as implemented in the R-package edgeR), yielding classifier-specific gene lists (**Table S4**)  Table S4. SVM Classifier-Specific Gene Lists, Related to Figure 1

Genes (184): IFI27, KIFAP3, TMC6, MTFR1L, TCIRG1, SH3BGRL3, SYNE2, SIPA1, ARHGDIB, ACIN1, UBB, RBM6, CTNNA1, RPS24, RPS3A, ARF4, PFKM, NRDC, CD3G, RPL18, IL2RG, SCP2, GAK, RAB5B, SLC50A1, TIMP1, RPL11, MPHOSPH8, TPR, ANKRD36, GOLGA4, RPSA, ATG16L2, PDCD11, NOP53, SFPQ, CTSA, DDX17, GPI, UQCRH, PNN, PYGB, NOSIP, RPL38, RPL37A, RPL7A, LUC7L, ITGB7, HNRNPA3, CRBN, SOAT1, VPS39, RNF213, CORO1A, CD3D, SYNE1, PNISR, DEFA3, CTBP1, YIF1B, LEF1, GIMAP7, RPL28, FBL, STX4, ACAP1, CENPC, TPI1, RHOH, BNIP3L, CYB5R1, JMJD1C, NBPF10, ARHGAP4, CD27, ABCA7, SON, RPS27A, ABCC3, KMT2A, CAMK4, TRAT1, BOD1L1, BDP1, NOL8, ITSN2, FUS, PPP4R3A, SELP, RPL6, RPL37, AP2M1, UBE2L3, ANKRD36B, NCOR2, TTC14, SVIP, ATM, TRAF3IP3, EGF, TEX9, RPS16, RPLP2, PAIP2, PRKD2, RBL2, RBM25, KCTD20, CSNK1G2, SRSF11, CDC42SE2, RPS28, NELL2, ZNF185, RNPC3, CDK5RAP3, ATP2B1, TTC3, LTB, AP3D1, IFITM3, ANKRD17, LUC7L3, RPL9, RBM10, TTN, EIF4G2, IL7R, PCF11, RPL36, ISCU, EIF1, BAZ2A, NLRP1, WBP2, PCNP, PHKB, NUTF2, FTL, PGGHG, ELANE, VPS13C, TFPI, MDM4, CD2, CLU, PSAP, TBC1D10C, TMBIM6, RPL13, TMEM140, PTPRC, TPP1, TXNIP, VPS8, ANKRD36C, CGRRF1, CCR7, SORL1, CCL5, FCGR2A, BIRC6, DERA, PKM, SHPRH, SEC14L1, NKG7, RPL23, BCAP31, CD3E, EIF3F, SLA2, RPS21, F13A1, FNBP4, SLC44A2, VCL, FCMR, TCF7, RSRP1, PHF3, APBB1IP, BRD4, RPL13A
Column: mmc5.xlsx-Table_S4-Unnamed_26
Caption: ANOVA testing for differences (as implemented in the R-package edgeR), yielding classifier-specific gene lists (**Table S4**)  Table S4. SVM Classifier-Specific Gene Lists, Related to Figure 1

Paper: PMC4644263 (part 9 of 12)
